Paper: PMC5583574
Gene lists read by software from the paper's tables and supplementary files (Rummagene). Names were converted to human gene symbols, whatever the organism studied; row order is not kept.

Column: WJG-23-5895.nxml--Primer
Caption: (RT) using the RT system (Promega, Madison, WI, United States) with random primers for **1**  Primers used for real-time reverse transcription-polymerase chain reactionGAPDHIFN-λ1TLR3RIG-IIRF-9ISG15ISG56MxAOAS-1HCV
Genes (7): GAPDH, IFIT1, IRF9, ISG15, MX1, RIGI, TLR3
